Gene lists read by software from the paper's tables and supplementary files (Rummagene). Names were converted to human gene symbols, whatever the organism studied; row order is not kept.

Genes (230): ABCA7, ACP2, AHSG, ALOX5, ALPG, ALPI, ALPL, ALX4, AMN, ANXA2, AREG, ARHGEF3, ARSD, ARSF, ARSL, ATP6V0E2, BBS9, BBX, BGLAP, BGN, BHLHA9, BMP1, BMP10, BMP15, BMP2, BMP2K, BMP3, BMP4, BMP5, BMP6, BMP7, BMP8A, BMP8B, BMPER, BMPR1A, BMPR1B, BMPR2, BMX, BRINP1, BRINP2, BRINP3, BST1, BST2, CA1, CA11, CA12, CA14, CA4, CA5A, CA5B, CA7, CA9, CALCR, CCDC154, CCDC170, CCN5, CD34, CDC42EP1, CDH11, CDH2, CER1, CHRD, CHRDL1, CLCN7, CLDN14, CLEC3B, CNMD, COCH, COL1A1, COL1A2, COL27A1, CPS1, CRIM1, CRTAP, CTDSP2, CTDSPL, CTSK, CYTL1, DAND5, DCN, DEF8, DKK1, DLX5, DMP1, DNAJC21, DNM2, DYM, EBF3, ECM1, ELANE, EPO, ERCC6L2, ESR1, ESRRG, EVC2, FAM111A, FAM20C, FAP, FBXW4, FDPS, FETUB, FGF4, FGFR3, FLT3, FRZB, GDF10, GDF11, GDF15, GDF2, GDF5, GDF6, GLG1, GNAS, GPER1, GREM1, GREM2, HBG1, HBG2, HLA-A, HLA-B, HLA-C, HLA-DQA1, HLA-DQB1, HLA-DQB2, HLA-DRB1, HLA-DRB3, HLA-DRB4, HLA-DRB5, HMHB1, IBSP, IFITM5, IHH, KAZALD1, KIF3A, KL, LEP, LIFR, LRP5, LRRC17, LRRK1, MATN3, MBP, MEPE, MIMS1, MMP9, MPL, MPP7, MRC2, MRNIP, MSLN, NBL1, NOG, OCSTAMP, OGN, OLFML3, OSCAR, OSGIN1, OSTF1, PAPPA, PDLIM4, PHEX, PHOSPHO1, PLEKHM1, PMF1-BGLAP, PRG2, PRKG2, PTHLH, PTX4, QRFPR, RAB3D, RANBP3L, RBPMS2, ROR2, RSPO3, RUNX2, SCRG1, SCUBE3, SEC24D, SEMA7A, SIGLEC15, SLC10A7, SLC17A4, SLC25A33, SLC38A10, SMAD1, SMAD4, SMAD5, SMAD9, SMURF1, SMURF2, SOST, SOSTDC1, SOX4, SP5, SP7, SPARC, SPP1, SQSTM1, SRP72, STC2, SUCO, TGDS, TGFBI, THSD7A, TINF2, TMEM119, TMEM242, TNFRSF11A, TNFRSF11B, TNFSF11, TRIP4, TXLNG, TYROBP, UBL7, VCP, VWC2, WNT11, XRN1, ZBTB24, ZCCHC12, ZFYVE16, ZMYND11, ZNF224, ZNF253, ZNF254, ZNF256, ZNF257, ZNF467, ZNF473, ZNF687
Column: JBM4-3-na-s004.xlsx-RGD_bone_curated_genes-Unnamed_16
Caption: candidate genes received a summary candidate score on a 0 to 10 point scale (**Supplementary Data S3**)  Supplementary Data S3 Supplement_Data_S3_final_candidate_score  Click here for additional data file

Genes (681): AAAS, ABCE1, ABCF2, ABO, ABR, ACKR5, ACTG1, ACTL7B, ACTRT2, ADAMTS5, ADGRL3, AFDN, AFF1, AGMO, AHCY, AHI1, AHNAK, AKAP11, AKAP7, AKIP1, ALG5, ALKAL2, ALS2, ANAPC1, ANGPTL7, ANKFN1, AP1B1, AP3D1, APCDD1, AQP1, ARCN1, ARHGAP1, ARHGAP24, ARHGAP26, ARHGAP27, ARID1A, ASB16, ASS1, ATAD1, ATE1, ATG13, ATG7, ATOH1, ATP2B1, ATP6V1A, ATXN7L1, ATXN7L3, AXIN1, AXIN2, AXL, B3GNT9, B4GALNT3, BAG5, BAHCC1, BAMBI, BARX1, BAZ1A, BBOX1, BCAS3, BCL2L11, BLM, BLOC1S2, BMP2, BMP4, BMP5, BNC2, BPNT1, BSX, BTBD16, BUD13, C9, CACNA1C, CADM1, CALCA, CAMSAP2, CAPZA1, CBFB, CCDC170, CCDC34, CCDC66, CCDC77, CCDC97, CCER1, CCNL1, CD109, CD44, CD68, CDC5L, CDH6, CDH9, CDHR3, CDK15, CDK6, CDKAL1, CDKN3, CENPW, CEP112, CEP120, CEP192, CES4A, CETN3, CFAP52, CFL2, CHD3, CHPF2, CHRM3, CKAP5, CKB, CKMT2, CLASP2, CLCN7, CLDN5, CLMN, CLXN, CMIP, CNTLN, COL12A1, COL1A1, COL4A1, COL6A3, COLEC10, COPRS, CORO6, CPED1, CPN1, CRADD, CREB5, CRHR1, CRPPA, CRTC3, CSMD3, CSNK1A1, CSNK1G3, CSRNP3, CTDP1, CTNNB1, CTSO, CTTNBP2NL, CYB5D1, CYLD, CYP19A1, DAB2, DAGLA, DAPK2, DAPL1, DCK, DCP1B, DCPH1, DCT, DDHD1, DDN, DDX59, DDX6, DENND2B, DGKQ, DHH, DICER1, DKK1, DLEU7, DLG5, DLX5, DLX6, DMP1, DNAH2, DNAJC10, DNAL4, DNM3, DNMBP, DOCK9, DOP1A, DOT1L, DUSP10, DYNLRB1, DYSF, E2F4, E2F7, EFHC2, EIF3H, EIF4A1, EIF5, ELMO3, EMID1, EML4, EML6, EMP1, EN1, ENO1, EPB41L2, EPDR1, EPRS1, ERC1, ERC2, ERCC1, ERCC6L2, ERG, ERLIN1, ESPL1, ESR1, ETS2, EVX1, EXOC3L1, EXOSC10, EYA1, EYA2, EYA4, F2, FAAP24, FADS1, FADS2, FADS3, FAM120A, FAM133B, FAM3C, FANCC, FBLIM1, FBXL14, FBXL2, FBXL8, FEN1, FERMT1, FGF1, FGF9, FGFRL1, FHL3, FKBP4, FMN2, FOSB, FOXL1, FRZB, FTO, FUBP3, FXR2, FYB1, FZD4, FZD7, G6PC3, GAL, GALNT3, GAN, GAS2L1, GCC1, GFRAL, GHRHR, GLDN, GMDS, GORAB, GPATCH1, GPATCH3, GPC5, GPC6, GPN2, GPR141, GPR25, GREM2, GRM8, GSC, GSG1, GTF2B, GTPBP1, HABP2, HAO1, HAO2, HAP1, HCRTR2, HDAC5, HEMK2, HERC1, HHAT, HIC1, HLX, HMGCLL1, HNRNPUL1, HOXA10, HOXA11, HOXA13, HOXA6, HOXA7, HOXA9, HOXC4, HOXC6, HPGDS, HRH1, HS3ST2, HSF4, IBSP, ICA1L, IDUA, IGFBP7, IGHMBP2, IL17B, ING3, INPP5A, INPP5B, INSC, INSIG2, IQGAP1, IRS2, IRX3, IRX6, ITCH, ITGB2, ITGB8, JAG1, JAZF1, JHY, JUP, KANSL1, KCNA4, KCNE2, KCNJ2, KCNK7, KCNMA1, KCNRG, KCTD19, KDF1, KDM6B, KLF12, KLF3, KLF4, KLF5, KLF6, KLHL42, KLHL8, KREMEN1, KYAT3, L3MBTL3, LACTB2, LDLRAD4, LEKR1, LGR4, LIN7C, LMO4, LRATD2, LRP10, LRP4, LRP5, LRRC36, LRSAM1, LSM6, LURAP1L, LY86, LYPLAL1, MACC1, MALRD1, MAOB, MAP1LC3A, MAP3K11, MAPT, MARCO, MARK3, MASP2, MBL2, MC5R, MED13L, MEF2C, MEOX1, MEOX2, MEPE, MERTK, METTL15, MIMS1, MINDY4, MINPP1, MKKS, MKX, MLPH, MMP14, MON1A, MOV10, MPDU1, MPDZ, MPP7, MPPED2, MRGPRD, MRGPRF, MROH9, MRPL21, MRPL28, MRPL52, MRPS6, MS4A2, MS4A3, MS4A4A, MSC, MSH3, MSRB3, MTERF2, MTF1, MTFR2, MTOR, MTREX, MYCT1, MYG1, MYLK4, MYO16, MYO1A, MYRF, NAA38, NAA50, NAB2, NAV3, NCAM1, NCKAP1, NCOA2, NDP, NEMP1, NEU2, NF1, NFATC1, NFE2L3, NFIB, NGEF, NGRN, NIBAN2, NINJ2, NIPBL, NME8, NOA1, NOG, NOL3, NPVF, NR0B2, NR3C1, NSF, NSMCE4A, NTAN1, NTN1, NUDC, NUF2, NXPE2, OBP2A, ODAD2, OTUD4, P3H4, PAIP2B, PAPPA, PAPSS2, PBX1, PCNX3, PCTP, PDCD6IP, PDE7B, PDGFC, PDHX, PDIA2, PDLIM5, PDXDC1, PFDN5, PHF2, PHLDB1, PIGU, PIGV, PIK3R5, PITRM1, PKD2L1, PKDCC, PKN2, PLB1, PLCG2, PLEKHA1, PLEKHG4, PLEKHJ1, PLEKHM1, PLET1, PLPPR3, PLXDC2, PLXNC1, POLR1H, POLR2B, PPM1D, PPM1N, PPP1CB, PPP1R3B, PPP6R3, PRDM12, PRKAG1, PRL, PRLH, PRRX1, PRSS23, PSMG1, PTBP1, PTCH1, PTGER4, PTHLH, PTPRZ1, PTX4, QKI, RAB11FIP4, RAB18, RAB38, RARB, RASGRF2, RASL10A, RBM5, RBM6, RDH16, RDH5, RERE, REST, RFXAP, RGS9, RHBDD3, RHEBL1, RHPN2, RMND1, RNF146, RNF212, RNMT, RPE65, RPGRIP1L, RPS12, RPS6KA1, RPS6KA5, RREB1, RSPO3, RTN2, RTN4, SALL1, SAMD12, SAMD3, SATB2, SBNO2, SCD, SCGB1A1, SCNN1G, SEC14L1, SEM1, SEMA3A, SEMA3E, SEMA3F, SERTAD4, SF3A3, SFN, SFRP4, SGCG, SHBG, SIDT1, SIPA1, SLC15A1, SLC17A5, SLC1A3, SLC25A13, SLC26A1, SLC2A10, SLC30A10, SLC38A9, SLC45A1, SLC4A4, SLC6A1, SLC8A1, SLC9A5, SLX4IP, SLX9, SMAD1, SMAD3, SMAD5, SMAD6, SMAD9, SMARCAD1, SMARCD3, SMG6, SOCS2, SORL1, SOST, SOX15, SOX4, SOX6, SOX9, SP7, SPAG17, SPDYA, SPEN, SPP1, SPPL2C, SPTBN1, SRM, SRR, SSH2, SSR1, ST7L, STARD3NL, STK11, STX8, STXBP1, SULF1, SUMO1, SUN2, SURF6, SUSD5, SYNE1, SYNE3, TAC1, TACC2, TANC1, TAX1BP1, TBC1D1, TBC1D4, TBX15, TBX2, TBX3, TBX5, TCF21, TCF7L2, TGFB1, TGFB2, TGFBI, THADA, THRB, THUMPD2, TIMM22, TIPARP, TIPE3, TLE3, TMEM135, TMEM175, TMEM196, TMEM208, TMEM258, TMEM263, TMEM88, TMUB2, TNFRSF11A, TNFRSF11B, TNFSF11, TNKS, TNS1, TOP2B, TPBG, TPCN2, TPPP3, TRADD, TRAM1, TREH, TRIL, TRMT61A, TRNP1, TRPS1, TTC12, TTC34, TTC7B, UACA, UBAC2, UBE2V2, UBE3D, UBIAD1, UBP1, UQCRH, USP3, USP31, UTP11, VAPA, VASP, VGLL4, VTI1A, WAC, WARS2, WDFY3, WDR12, WDR88, WDSUB1, WLS, WNT1, WNT16, WNT2B, WNT3, WNT4, WNT5A, WNT5B, XBP1, XKR9, ZBTB17, ZBTB2, ZBTB39, ZBTB40, ZCCHC2, ZDHHC1, ZDHHC18, ZFP36L2, ZMYND8, ZNRF3
Column: JBM4-3-na-s004.xlsx-731_BMD_GWAS_genes-Unnamed_1

Paper: PMC6894729
